Paper: PMC12137920
Gene lists read by software from the paper's tables and supplementary files (Rummagene). Names were converted to human gene symbols, whatever the organism studied; row order is not kept.

Column: 41598_2025_4397_MOESM5_ESM.docx-0-Genes
Genes (18): ECM1, C1QA, C1QC, HBEGF, ETNPPL, ANKRD2, CCL2, APOC1, DYNLT4, PLEKHG6, NDN, TNFRSF12A, FSTL3, DAXX, KRT80, PCP2, NMS, C1QB
